Source: Rummagene, which extracts columns of genes from supplementary tables. Genes are given as human symbols even where the study used another organism, and not in the table's order.

Genes (5): PYGL, AGL, PHKA2, OCA2, GAA
Column: fgene-13-932760.nxml--Gene
Caption: (except c.1052_1075 + 47del) have a deleterious effect on the function of the protein (**Table 4**)  | Effect on protein function of the novel variations predicted by SIFT, PolyPhen-2, MutationTaster, and REVELPGAAPHKA2AGLPYGL

Paper: PMC9465291
